Paper: PMC10203710
Source: Rummagene, which extracts columns of genes from supplementary tables. Genes are given as human symbols even where the study used another organism, and not in the table's order.

Column: Table1.DOCX-0-Target_Proteins
Caption: Click here for additional data file
Genes (13): WDR3, WDR6, WDR48, WDR86, DYNC2I1, WDR11, WDR26, WDR1, WDR46, WDR70, WDR91, WDR43, WDR33
